Gene lists read by software from the paper's tables and supplementary files (Rummagene). Names were converted to human gene symbols, whatever the organism studied; row order is not kept.

Genes (2440): MNT RMDN3 DIDO1 CENPN PUF60 UHRF1 PSMB2 PPP1CA G3BP1 EIF4A1 WIPI2 STK35 TMEM201 MAGOHB LRRC42 CDCA2 NCOA7 PRPF40B HUS1 KIAA2013 ODC1 RPA2 ATF1 STK11 AFF1 TDRD3 UCK1 RPS3A NUP54 PRPF19 NIF3L1 MMS19 QTGAL SEH1L CNNM3 GPX4 CASP9 ORC4 GORASP2 WDR12 FSIP1 LAP3 TDG MLLT10 ATP5PF POMT1 YPEL5 RFX1 AP1S1 SELENOH ERGIC1 PAK2 CDC73 FAM114A2 COLEC11 INO80C NOP56 DCTN2 CUEDC2 RPL15 PDCD2 COPS8 ATP2A1 BBLN GINS1 CERT1 IBA57 TRIP4 WDR41 MRPL23 RNASEH2C SRPK1 QRICH1 PPA2 RPS3 TADA1 NBN STX4 ATXN2L CACYBP FUOM DPH3 RAD23A ADI1 RPTOR PTMS MEF2A ZNF891 GUF1 TM9SF1 HMGN1 SLC20A1 UNC13A VKORC1 SUN1 TERF2 PYGO2 STAG3 ZNF707 CDK11B CTDSPL2 LIG1 PTPN1 RGS20 KLHDC4 SPECC1L RNF168 NRDE2 ZNF607 LRRC58 PDE4C CUL7 BACC1 ZNF33A VPS4A RTF2 BLOC1S6 SNX1 DLGAP4 RIF1 BRWD1 AZI2 UBR7 TMEM222 SPG21 TMEM242 POLR2A GTF2H1 RPL22 RBM6 TBP ITPK1 UBXN1 CTTN ZNF286A MATCAP2 SAE1 TMEM59 DAZAP2 SRP19 CENPH NDUFA11 GATD1 FBXO17 TRPM7 LRCH4 SMC4 HSP90AB1 BCL3 FNIP1 NAGLU TRIP11 ELP1 SART1 MSRA VCP NCOA6 STX5 TMBIM4 SRRM2 RMDN2 NDUFS3 TMEM230 NCAPG RHPN2 NDEL1 PRKAB1 HSDL2 USP22 WDR90 AP1M1 CHST12 DCPS YLPM1 TPGS1 SIN3A TRMT11 SEC11A ICMT ZNF276 BAG5 PIGV DCTN4 NUP42 KPNA3 GABARAP TPRKB ZNF507 SOCS4 NUP155 DOP1A ELOC SSX2IP TPM1 GTPBP10 TBK1 CHTF8 RPL39L ZBTB26 ZNF184 PDCD11 RNFT2 ZNF292 GRIN2D YWHAE ATP6V1E1 RAD54L GSG1 DIPK1A MBLAC1 EBAG9 TMEM179B SYCE1 CDV3 ZNF706 TNPO3 CNOT11 ALDH16A1 ADSS1 CFL1 DYNC1H1 EID2B NPM1 SUB1 PAIP2 PYCR2 PHF19 TTC32 GDAP1 SPATA2L NPHP4 GLYCTK PMPCA KLHL5 XXYLT1 SFPQ HTT CIP2A GTF2I KCTD18 IWS1 WHAMM LRR1 FASTK IGHMBP2 RAP1GAP COPS7B H3-3B LEO1 DOHH CLTA UBE2B DNAJB1 ZNF382 DPY19L1 HCST MRPL54 ATG10 VTA1 ZNF229 ATPAF1 SEC14L1 MNAT1 TUBB4B WDR36 SNX2 KLHL15 WASF1 TXLNA RAB11A NAPG KYAT3 LACTB2 WRN EIF4H SENP6 TNPO2 TTC9B SET YWHAB ETV3 CLDND1 PSMD3 PSMD8 PPP3CB RFC3 MCFD2 ZFC3H1 UBE2N OCIAD1 CENPP TFRC RNF216 DCAF12 RPL35 TXNL4A SUPT20H NFKBIZ FYTTD1 MTHFR FRS2 RELA RHBDD2 XRN2 CARHSP1 DNAJC9 CGGBP1 AIMP2 TTLL5 RPL18 ERLIN1 STARD13 ZBED8L ZNF599 AZIN1 VAPB DCP1B MEPCE HPCA UBC C17orf75 ELK4 NBPF20 ANKRD52 SNAPC2 PAIP1 ADK IGFLR1 EEF1D ADAMTSL5 CLK2 RCBTB2 BOD1 PET117 C8orf33 CHLSN DDOST CENPM CASC3 PRELID3B GMNN MKKS KRT8 TCAIM TMEM18 DRC4 SAFB2 INTS14 NTMT1 MTRES1 UFD1 MTCH1 ZNF629 TOP6BL LACTB RPS19 CCNT1 POGK JRKL TLN1 MED30 MSH6 SEC31A DNPH1 RAB18 CYREN FBXW5 KDELR2 MBD1 SMAP1 RNF19A HMGXB4 ACAD9 SHC1 BRD7 TSN MRM3 SSR1 DCAF1 GRK6 ELAVL3 C12orf76 AKT2 LATS1 TAF6 NUCLEOLIN BRME1 MCM6 HNRNPH2 CLN5 BLVRB MAN2C1 ADAT1 HSP90AA1 TPM3 ZBTB40 PCBP2 RPL26 FIGNL2 GMEB1 HSF2 GAPDH PIP4P1 MIMS1 HSPA14 E2F3 POP7 SLC2A4RG PKM UBIAD1 USP5 ATXN3 CLSPN LDB3 DDX23 INAFM1 TGOLN2 CRK ATL3 CYP51A1 SH3BGR FBXL5 TOR1A QTMAN GNB1 NUP107 DNAL1 NFX1 DNAJC21 COQ7 CHKB ZBTB1 MLF2 GPRIN1 MARK3 NPAS4 SCHIP1 RPN1 FXYD5 UBQLN1 LTBP4 ZNF219 KIF24 TRNAU1AP GNPDA2 DPH1 ZBTB7A KLHL17 CREBZF EIF2B4 BCL7B SLC7A6OS TOMM6 ARFGAP1 DNAJC27 CATSPERG HMGN2 MCM4 TNIP1 JUNB SAMHD1 SMARCC1 ZCCHC2 BORCS5 SERTAD3 MTIF3 RNASEK NEURL1 GKAP1 KRTCAP2 EML3 NABP2 SPC24 C12orf60 RPS15 ZNF48 YBX3 SLC61A1 YIPF3 PEX16 LYPLA1 ING3 SLC38A1 RABAC1 DST MBD2 KDM5C IFT88 C1QBP MOB4 SRRD CCDC86 CDC7 ZNF30 ILKAP MAP1LC3B VPS29 RETREG2 TONSL HES3 SLC3A2 C6orf52 ZDHHC17 ALG10 ELMO2 CGAS CDC42BPB FAM3C TBC1D19 SERPINH1 MICOS10 TANK POLR2E LRRC49 RUBCN ACTB LMNB1 ELP6 SRSF9 SENP5 KHDC1 CFAP410 WDTC1 ATG16L1 BLOC1S4 RPL17 CSPP1 PSMG4 CRCP CREBRF PTK2 SLC25A3 NAA25 RNF44 TRMU SRSF4 BSG SEC13 ARMC5 TUBB3 CCT6A ANAPC5 BLOC1S3 FEN1 CDK4 MPHOSPH10 GNAL RFK AARS1 MEN1 NOP2 SDHA TSSC4 GTF3C5 RUNX1 RPL29 ACSF3 C2orf69 MORF4L1 RAPGEF3 SGF29 DARS2 CRTAP UACA SMARCA4 MTCL3 STX8 MRI1 C7orf25 MRPL2 SACM1L LMBRD1 NFYA SLF2 ASXL1 PCGF3 RNF130 TBC1D22A GATAD1 ALDOA XPO4 ZDHHC4 KIF27 NOP14 EEF1G JARID2 ARHGDIA KDM1A YEATS4 UBE2Z IPPK FOXRED2 DAP MYL6B ZBTB17 TMEM65 DDX54 CKLF-CMTM1 ACTR3B GLTP GDI1 ZNF322 FEM1B TOR2A FN3KRP RAB28 ZNF3 MLST8 BAZ1B USP3 TUT7 NCKAP5L LTV1 SAC3D1 NUDC TMEM177 LDAH PEG10 UBE2L3 STIP1 TRIM37 NMNAT1 COPB2 PPP2CA ZFPM1 RBM4B SNRPA1 NRBP1 SPTAN1 TMEM70 RAC1 ARHGAP12 WRNIP1 MCMBP PPIB CNN2 RBM12B LARP7 GSPT1 SRSF5 KYAT1 SQSTM1 R3HCC1 NR2C2AP KDM8 GSTZ1 CYRIB MUS81 UTP25 DDX1 ARL8B TRDMT1 CORO1B KIAA0586 RBPJ ADO RPL23A RPL7A FIS1 TIPIN SRRM3 COMMD4 SNX14 HEXA PGS1 PHF12 PAF1 LMBR1 EPB41L2 NCKAP1 TIMM44 NUDT19 TMBIM6 PMVK HAUS3 SLC35F5 POLM ZNF557 GUSB MFSD1 NAT10 CDC42 DYNLT2B HBS1L TDP1 AKIRIN2 NUDCD3 ZNF655 QSOX2 SCAF4 RPP14 PRPF3 NSMAF NECAP2 BANF1 ICA1 CELF1 DRC8 PSMB1 PVR BIRC6 KAT8 DLG1 DPP8 CREM HS2ST1 GTF2A1 RNF40 TMEM203 IRF2BPL COX19 DEGS1 NRTN USP14 SGCE B3GAT3 ZKSCAN1 PITHD1 PSMD5 MRPL30 RPS27A UMPS EIF4G1 PPP1R3E RPL5 PDE8A DCAF11 CAB39 ZBTB25 ACADM NBL1 IPO11 THOP1 RPS10 CCDC117 RFC5 PPP4R3A CHRAC1 CHTOP SNX5 SNX11 FRYL HUWE1 YEATS2 SNRNP70 TRRAP ZNF165 DPAGT1 AP3M1 ERMARD ATG12 TCEANC TBX18 PANK3 CMTR2 AP2A2 BTBD9 SARS2 INTS1 CD2BP2 RHOA MACROH2A1 DYRK1B TSLIG3B UBE2D2 PAFAH1B1 PIGO NDUFAF3 RP9 WASHC5 OSGIN2 ZNF837 LYSET ATP6V1C1 RNF212 SEC16A HNRNPR MYL12A NIFK ZNF497 PSMA1 KATNA1 ORC3 ATM KLC1 FBXL4 EIF5 RUSC2 HEXIM1 HNRNPLL MCRS1 PALB2 CC2D1B AIP TAF1C UBE2G2 OSBPL8 HSPBAP1 ZNRF2 MDM2 BCKDHB EIF5A WNK1 USP19 C5orf24 RSAD1 LRRCC1 TRPC4AP IMMT PPCDC TIMELESS DHX9 CLPP MAP4 CAPRIN1 SETD9 EIF2S2 DNAJC2 RPS27L CHURC1-FNTB SP2 CARNMT1 EPS8 WDR45B XRCC5 SRSF11 NUP214 SLC25A16 CDK5RAP1 DPH7 PTPN21 RPA3 MARK4 ZNF296 DEAF1 C6orf89 AHNAK2 ZNF200 TPM4 MON1B RECQL HYLS1 SP3 RHPN1 ADCK1 ARHGAP45 TUBGCP5 C2orf42 PPP1R35 DHX15 LTN1 GGPS1 LRRC47 IPO5 MIEF2 KLHL42 TOMM70 SCO1 POLR2H CCT8 ZFYVE1 NSUN4 EID2 ZNF280D SNRPB TRIM44 GTF2E1 PRP4K PIP4K2B NCAPH MBD3 NFIC EIF3M RPL31 SMC5 ADSL ZFAND6 CBY3 NADK RTRAF WWP2 CHID1 PANK2 UBXN4 RNF6 TACO1 HACE1 PTTG1IP STX1A WIPF1 KCTD2 TIMM13 DYNC2I2 COPS9 EI24 LSR NOL10 ZNF202 EDRF1 POLDIP3 SLC41A3 ZHX1 TSACC INO80 L1CAM BAHD1 ZNF787 CDC45 RBBP7 DCK ATP6V1G1 PRKAB2 CLEC11A VPS28 C10orf88 ASAP1 SPDL1 PCNA RPS7 ZBTB35 SMAD2 SPTY2D1 DDX31 LTO1 NEDD1 DBNL ZNF337 PBLD STMN3 HSDL1 ARMC1 MAZ ZNF783 SERINC1 SPG11 GARRE1 HEXIM2 PIGU RBM3 EXTL3 METTL9 STAM2 LIN37 ENO1 ANTKMT ACOX3 ANP32B SLC60A2 BTF3L4 PLEKHA1 LRRC59 KEAP1 YY1 LBHD1 LYPD3 CEBPG PDXDC1 DEDD2 ZBTB14 DIAPH1 HLCS WDR47 ACY1 PKIA UGGT1 CCT2 RAI1 COPS7A XIAP DLST CUL4B SPIN1 ELAVL1 NUFIP1 NDUFAB1 TBC1D20 KDM3B PDPK1 DMTF1 TM9SF4 ALG5 ZNF414 PLA2G12A TOMM5 CCNL1 PDRG1 UBE2K GXYLT1 AGK SLC35A3 PCIF1 ZNF283 RANBP1 DNAJC5 GTF3C2 HAUS2 TEDC2 KCMF1 VRK3 RPL3 XRCC1 FAM228B SPPL2A NME4 PIDD1 TP53RK HADHB U2SURP USP1 TARBP2 CCAR2 GPS2 XPOT OLA1 PTAR1 INSM2 TOPORS UQCC1 ARL16 FOSB CLPX UBR2 TUBA1B AAR2 ANO6 FUS E2F8 C1orf35 U2AF1 LUC7L CCDC12 NCLN NEMP2 MORC3 ATP5MC2 IKBIP C19orf25 FPGS RAB5IF CDKN1A KIF21A WDR76 ZNF142 DMWD SHLD2 SLC25A53 DAG1 BAP1 PSTK SH3GL1 SGPL1 CCM2 EIF4G3 RBM22 TLK1 RMDN1 NCOA2 MTCH2 GATAD2A ZNF517 ZFAT CPNE8 ARPC1A PRR7 FUNDC2 ATG3 ISYNA1 SETD4 ZNF354B STIL OPA1 SSR3 NCBP2AS2 PPP1R8 HIBCH RNF113A ZBTB37 STMN1 VAMP4 SNRPD1 PRKAR1A BCAT2 RNF123 POLR3B VGLL4 ZFP62 PRDM10 COX14 PDK2 USF2 PINX1 COMMD8 ZKSCAN5 MRPL38 FANCG TFCP2 GBA1 POLD3 ING5 PTMA GATAD2B MARS2 SMPD4 ARL14EP ZNF668 EXOC2 TAF8 FUBP3 MRPL48 PTGES2 PLEKHG2 EED EHD1 ORC2 GJC1 PDPR PHPT1 ZNF398 MRPL14 SNAP25 TSC2 CHGB FLII CDC25B DBP SFR1 ITGB1 SDHAF1 WWOX USPL1 GFPT2 TGFB1 TUT1 VPS4B MXD4 CLDN12 ZNF518A KLHL22 FAM20B RABGEF1 TSLIG3C UBXN7 CS MICU2 DHX30 PICALM SCAF11 C22orf39 CCNI NBPF1 DEK PXDC1 SEPHS1 IER2 BEND6 MIS18BP1 VPS51 FXYD1 HERPUD2 ZNF335 FANCL TCF25 PGAP2 ZNF251 RSPH3 SMC1A SNX19 ABT1 DPF1 PDCD5 APEH VAMP3 C1orf159 ALMS1 RAVER1 NAA38 CDK2AP2 OSBPL11 PANX1 MEIG1 SYT7 CPNE1 ACAP2 CDC50A MAP3K6 SPTBN4 MDH2 SCO2 KAT5 WDR4 DCAF4 IDH3B POLD2 SEC22C FANCC CNBP GGNBP2 RDX KANSL3 RAD52 UIMC1 KPNB1 CCDC124 CISD2 IQCE DPYSL2 ATF7IP RRS1 ABCC10 PCNT SOCS5 TMEM250 SCAND1 AKAP10 MKRN3 UNK ZC3H14 SRRM1 C3orf18 WTAP E4F1 EIF4E2 ZNF391 PTEN NSFL1C GTPBP3 ASH2L PTPN11 SMURF1 C9orf85 EXD3 SLC35H1 ATIC RUFY1 TMEM9B NDUFB3 HINT2 ZNF829 UNC5A ARPC5 GEN1 NEDD4 NKIRAS2 CEBPA SFT2D3 PEPD COX4I1 C10orf143 FAM216A DDX24 CNFN MAD2L1BP NFIB ATXN2 KCTD7 DEDD BRAT1 REPS1 HNRNPA3 KIFBP FBXL22 TOMM20 TOP3B LAGE3 NR3C1 SREBF1 SIRT1 SLC48A1 RBM33 PRX PTPN4 TRMT44 SURF4 PHF13 FBXW2 PSMD2 UGP2 PXT1 UTP15 KHDRBS1 ELAC2 CBX3 CDK10 CELF4 CAMTA1 COIL LNPEP DMAC2 BNIP2 CTDSP1 EGFL7 ALG6 VRK1 LSG1 ECSIT RPS26 CALM1 PRKCZ EFTUD2 TRAPPC10 METTL15 TEDC1 ZNF45 SPOUT1 SEC24A COQ3 BMS1 ANKFY1 UPF3A MAPK14 CDC5L GIT2 NRF1 SP1 GGCX DDX11 IFT140 ETNK1 STK40 SWSAP1 MAP3K7 POGZ U2AF2 KXD1 NT5DC2 NDUFAF6 HTATSF1 UBB RPS19BP1 LYRM4 SUPV3L1 GCLC DNAJC30 C19orf12 NKAP UQCC2 ELP5 GGA1 MAT2B CSTF1 UBE2M ATP6V0A2 ZNF544 NPLOC4 DIABLO CMPK1 EXOC5 NDC1 ENDOV C11orf71 EPOR SETD1A CHMP6 ABI1 DRG2 SUGT1 TRMT10C LNPK DTD1 CALU GSS GPAA1 LFNG EIF3J JMJD8 PELP1 NAP1L4 FBL ATP5ME ZDHHC7 NMT1 BLOC1S1 NUDT15 RPAP3 SNX3 VDAC1 MAPRE1 FAM149B1 MARK2 KMT5A CHAMP1 CCDC97 SRFBP1 ZNF141 ZNF564 RPRD1B NUDT9 TECPR2 MAPKBP1 YKT6 CNOT8 MCM9 NUDT5 GOT2 ZFAND4 DPP9 STK25 OPA3 CCDC9 TATDN2 CHEK1 KIF18B NDUFA10 GTF3A SNU13 NFE2L2 C2CD5 POLE3 H4C3 RNH1 SCAP CAND1 PARK7 POLR3A HIGD2A PEX7 MANEA ARHGEF19 RSF1 MDH1 PTS TMEM87A UBE2D3 MKRN1 HNRNPUL1 LANCL2 METTL25B SLC25A51 CCT7 MKNK2 DUT MEMO1 MTMR12 TGIF1 YWHAQ ALKBH7 TFG SSU72 TARDBP BIRC2 KPNA5 MFSD11 UBE2V2 NFKBID PDIK1L POLE SPSB2 ATG5 DYNLT1 COPS3 THAP8 ZNF566 SLC25A13 DKC1 TRAPPC9 MRPS31 HDGF FAM24A PUS1 AURKAIP1 MAP3K12 PDXK DONSON CEP120 PKP4 EP400 NPHP1 ZNF367 MMUT CFDP1 TGFBR1 SIRT6 PGRMC2 RHBDD1 FASTKD4 ATP5MF-PTCD1 ZNF394 GPHN IL6ST TTLL4 ODF2 CSNK1D BTBD1 SERP1 DNAJB12 ZNF136 TMEM209 FBXL6 PNRC1 AVL9 EIF6 UBR4 AP1G1 NR6A1 ERI1 UNC50 PLBD2 ANKRD12 ZFP82 RNF38 KDM6B ZSCAN32 AGO3 STAG1 RFC4 MTHFD1L YWHAZ PUS10 DCUN1D4 MIS18A ZSCAN9 AGPAT5 TMA16 RMP64 E2F1 CYBC1 DIS3L2 HPS3 THRAP3 OSBP LMAN2 OSER1 ACOT7 DMAC2L TMEM259 BAIAP2L1 RUSC1 ZNF428 HM13 PRAME MCM3 SDHB PDP1 MYO1C SENP8 UPF1 AAGAB KIF9 PPRC1 SMIM7 SHMT1 ACIN1 ADGRF3 RNF4 ATP6V0B SSRP1 TADA2A DLAT POLR3H EPN1 E2F4 SENP2 COX6B1 UBFD1 CBX1 MED6 KLHL27 MPHOSPH9 PDCD4 ZSCAN25 URI1 CNN3 TMCO1 ZNF623 ARHGEF1 SECISBP2 ZFYVE28 TSEN34 DNAJC10 ARL6IP6 YTHDF2 MRPS5 HNRNPU PRIM1 ZMYM6 POLR3E TACC1 RIPK2 SNRPG ARMC6 SREK1 POLG DNLZ ADNP2 DTYMK FBXO46 SSC4D MATR3 SF3A3 ATF7 KIAA1586 APLP1 RPS2 SRRT AKT1 TNIP2 PRDM13 UBAC1 ZNF341 SMIM29 METTL1 PRELID1 WASHC2C CCDC90B DGKZ ABCB8 MCM7 PCMT1 KAT6B CNOT1 KCTD20 STAMBPL1 PEX6 TXNL1 CSRNP2 ARAF VDAC2 SH3GLB2 CBLL1 COMMD5 ZFAND5 THAP6 RRAGB CD63 PPP1R13B ZNF574 TUBGCP3 CCT4 KLF10 PLAUR MATCAP1 SPSB3 INTS11 TMEM181 GPATCH1 ACBD6 LEMD2 LIPT2 MMGT1 ZNF487 GSR PCM1 PRPF39 ZFP91 TWF1 NXN TATDN3 SPOP DPH6 RPL36A LETM1 DLGAP3 CLN6 ZC3H10 EDC4 ING1 NPDC1 H6PD TSNARE1 TMEM185B SLC2A8 OSGEP JRK INO80D TIPRL ZFAND2B GALNT2 DLL3 RSRC2 ZNF75A SHKBP1 CYTH2 THADA H1-10 ATP6V0C CRH SPAST TBC1D15 C8orf82 ZNF771 MED9 DHPS LONP1 DELE1 PAK4 H2BC17 CENPL TMEM41A USE1 VPS18 ATP6V1A CAPNS1 ZNF696 SF3B3 KPNA4 POMP MRPL3 ST13 MYO15B NUMBL INPP5E UNG BYSL ZNF346 BCAP29 POLR2D RAD18 HINT3 ZNF799 FAM120B ANAPC11 PCGF1 FAM184A USP16 PSMG1 TXN2 QKI PKN3 NOM1 PHB2 NELFB GFM1 PFKFB3 RTBDN ITFG2 ZNF596 KLF11 ATXN7L3B CCDC85B ATP5MJ PSMD12 NUP43 C9orf40 SMARCD2 PTGES3 ATR MTX2 ZXDC KPTN THEM4 SSBP4 MIDN CDK5RAP3 NASP TM9SF3 DDX27 RNPS1 KBTBD2 ALKBH5 PHF3 OGFOD2 NOL9 DTNBP1 HAT1 MAP2K7 RPL10 PDCD10 ZBTB2 SPATA20 CD320 NR4A1 MAD2L2 TMEM175 DUS3L ELOVL5 ZCRB1 ARL5A MAPK8 SCAF8 DNAAF9 CIZ1 ARHGEF7 PMS1 RAB22A DDX46 MICAL1 SUN2 PRMT2 ZFP41 ETV2 SNRPA SUCO TAF5 ASTE1 ARRDC2 ARPC4 RPL30 CTDSP2 PRIMPOL KDM4C KMT5B CUL4A ZBED8 MRPL1 USP10 CRTC1 PCNX4 PA2G4 CCDC14 ARHGEF39 PPM1G MOSPD3 DENR UFSP1 PRDM2 PI4KB RAN EEF2 SNAPIN RAD1 FJX1 WDR18 GRB2 CCNC UBE2W ST6GALNAC6 C16orf46 TRIM41 GMFB SRSF7 MIB2 CNPY2 CZIB PSMF1 PSMG2 NUP153 RANBP3 EIF2D UPF2 SZRD1 TIAL1 SAP30BP ACTR2 ARPC5L HDAC7 CLK3 GPR176 GNE NAXD SYAP1 TTC17 FAM120AOS PXMP4 RNF14 TEAD4 STAU2 PAFAH1B2 WDR1 NSUN2 HCFC2 CTBP1 RIMKLB TRMO FIBP GPN3 CMTR1 ANKRD40 IKBKG PPAN-P2RY11 ALS2 VPS11 CDYL TIMM50 NAGK DESI2 MRM2 RTN2 SF1 GLRA1 PNPLA8 HNRNPL UBA2 SLC38A2 PARPBP ZNF324 CEP41 SLC5A10 GPR108 PEX2 CCN2 ITPRID2 STRADA RAD50 STN1 CACNA2D4 AFG3L2 RAB40C CPSF7 AFG1L MBTPS1 ZNF425 ZNF7 CNIH1 TMEM245 MRPL16 FBXL15 NELFA SEPSECS ZC3H15 MGST3 ANXA7 PTP4A1 CD163L1 TMEM263 GINS3 ORC5 CIAO2A LAMTOR3 HNRNPM U2AF1L4 ZNRF1 PRDX3 ZFTRAF1 MIER2 DCAKD MRPS34 ATG13 FBXO5 YBX1 PAPOLA MTDH TRAPPC14 TARS1 EDC3 GABPB2 TSR3 WFDC3 TOR1AIP1 STOML1 SZT2 PAX5 NUDT21 TRIAP1 TRIR XRCC2 RPL32 TTC8 TRA2B HOXC4 ASB1 BCLAF1 OGDH ZFX ZMIZ2 RIC8A ZNF408 SNRPB2 NIP7 CREBL2 VSIG10L DOLK NDUFA13 CLCN7 DCAF8 HSPA9 MIS12 MCM2 ZC3H4 UBE2G1 REXO1 RBM17 CYP20A1 PGAP6 ZNF16 COX5A DDA1 NME1-NME2 NPEPPS RAB1B CHD9 ERF GSTO2 CLPTM1 TRIOBP ZNF354A PPM1A ALDH3A2 UQCRC2 NRDC HNRNPF ST3GAL3 TRIM4 TOB1 CHMP4A KIF15 AFG2B GGACT TPT1 SYS1 EPC2 PBRM1 UBE2D4 EIF3G DBF4 ZNF850 DERL1 ACYP1 TPD52 ADSS2 ROMO1 ITGB1BP1 PIGG AHCY PAXX ZNF644 HBB CEP55 SCAMP3 ASPSCR1 ADPRHL1 FAM217B PTPN2 RPL36 TFAP2A CTPS1 MICOS13 MTERF1 RANBP2 PPP6C KATNBL1 COA1 FAM174C FAAP20 CNPY3 PARP4 PRKAA1 SERTAD1 ZNF34 YTHDF1 TSLIG2 MFAP1 ZNF570 PALS1 TOB2 ARFGAP2 ECPAS ZFP36L1 PHF20L1 GPATCH2L H2AX ADAM10 MCUR1 FAM220A PSMD14 H4C16 SLC27A5 DUSP22 VTI1B SLC30A5 DCAF10 ICE2 MBOAT7 GPATCH8 NUAK1 HDGFL2 ANKRD10 MRPL27 ARID1B WBP4 PDCD7 COX7A2 ZNF581 POC1B-GALNT4 DNM1L LZTS2 MRTO4 BCL7C CENPT MED15 GUK1 ZNF839 KPNA1 FAM234A RNF146 RER1 DNAJC11 RAP2C BCL2L13 EIF4B SEMA4C VTI1A HNRNPK MANBAL MED18 RAB14 DUSP28 FKBP2 MRFAP1 MRPS35 YY1AP1 NIBAN2 GGH MSH2 PTBP1 MTG1 MRPL4 WEE1 YAF2 LRRC40 ZNF575 PEF1 NOL12 BRF2 SPATA33 PPP5C KLHL21 PRSS36 FAM76B GPD2 ZNF12 CCND3 STX6 CHAF1B RBBP4 METTL23 NTAQ1 ANAPC15 DPP7 MXI1 NDST2 ADPRS PGLS SIGMAR1 SMG9 GET3 AATF TBC1D13 DCBLD1 UBE2I ENTPD5 GART TRAF2 DENND6A EPHA10 FKBP9 API5 PPIA DICER1 KRIT1 ZNF786 FOXJ3 HERC4 TXNDC5 STOML2 METAP2 XPO5 RRP1 EEF1A1 TK1 SMARCB1 FOXO3 GSKIP LSM4 TDRD12 NFIL3 IQGAP1 SMG8 MRPL13 ZNF790 TBC1D14 GMEB2 SNX8 PRXL2B MCRIP1 PIM3 CIB1 PDIA6 DYNLRB1 ATP6V1H HMGCS1 BUD13 FBXO22 FAF1 VMP1 ETF1 PI4K2B SLC9A8 ACTN1 ECHDC1 INPP5K LARP1 TMED5 TMED7 TRIM33 POLE4 SRF SUPT5H LMLN IMP3 PTDSS2 CCDC167 GPR107 MFF RBM39 MIER1 ATG7 CANT1 ZNF569 BLM KCTD11 TERF2IP CCDC191 MMAA MYNN NDUFAF4 RHEBL1 DCAF5 RNF220 CACFD1 FBXO27 VAPA COX17 ZNF384 RPLP0 MYEF2 FBXW11 SPATS2 PRMT1 BRD9 C19orf53 NAA60 BAD ZNF451 TP53INP2 KRI1 ERCC3 TJP1 TTC4 TBPL1 DCPH1 PUM2 AFTPH ZNF682 ZNF148 AXL ZNF180 MUL1 WDR89 HNRNPDL HECTD1 UQCRFS1 SIL1 CTNNBL1 XYLB PPP2R2A METTL5 SKA2 GSE1 WAC MRPS28 GHITM CCT5 USP48 STK11IP VPS37A SNX12 SDHAF3 RAB2A XKR7 UBXN2B RPL18A SSNA1 THOC1 DMXL2 BCAP31 ZNF628 PPP1R12A CAP1 PDIA4 TAF6L COA6 RPS20 ATG16L2 ZYG11A FBH1 CHCHD3 C17orf67 AKAP8 GTF3C3 PAQR4 SMARCD1 EIF1 RRAGA E2F5 SRPRA MTA2 POM121 TBCCD1 PPP4C NARF MFN2 PDLIM7 MELK ZNF397 FAM168B STARD3 G3BP2 LPIN1 SIAH2 TCTN1 NECTIN2 HS1BP3 ZCCHC7 REV1 NHEJ1 GNAS CSNK1A1 ALG3 USP39 SPIRE2 VPS33A BTBD7 BCAR1 USF3 POLR3F RALA TTPAL RPS6KB1 MTCP1 CNST AOPEP RMND5B SUV39H2 PDS5A CLASRP TMEM11 SMPDL3A GTF2IRD2 OTUD3 STUB1 RXYLT1 TMUB1 PNPLA2 LAMP1 RABGGTA BIRC5 APH1A PRXL2C ETFBKMT TMED2 ARL6IP4 ARF1 CKB ZSCAN26 RAD23B RPL13 TMED9 OAZ2 RELT MRGBP ESF1 ZSCAN22 ANGEL1 SLC25A29 CRIP2 ZNF239 ABCD4 UQCC6 DBF4B WDR82 UBR5 RABGAP1 ELOVL4 PIAS2 BDH1 ATN1 NEMP1 NCOA5 NR1D2 FSCN1 WDR81 NCAPH2 NUP85 MRPS2 RAB1A PRR14 PHYKPL WDR6 EIF3K ZNF410 PLEC CENPS-CORT TMEM87B TTC14 NADK2 OMA1 VPS26A NACA ZNF677 SNRPC PNKP PHKG2 FAM222B HACL2 LSM14A LAMTOR1 RPS4X PPP1R13L ZNF33B BACH1 GEMIN4 SPINDOC IST1 GNAI2 RPL8 ARPP19 OTUD7B CPEB3 LENG8 AAAS TEX10 PTPA TRAM1 CAD C2CD3 TAF1B TMEM39A GEMIN7 PTCH1 WIZ DGCR6L HACD3 EXOSC3 NIPA2 BNIP1 DNMT1 FBXO43 ZWILCH SLC35B2 COQ8B SUMO1 BRI3 EIF3A NUDT14 CYB5D2 DHX40 SPTLC1 VGF KAT7 ZBTB24
Column: 41467_2018_6247_MOESM4_ESM.xlsx-S1_3_Flag-YEATS2_ChIP_peaks-within_genebody
Caption: first investigated its role in ZZZ3 binding to chromatin. We performed ChIP-seq experiments in H**1**  Supplementary Data 1

Genes (36): SNRPB RPL37 RNF220 CSNK1D RPL7 XKR7 E2F3 EEF2 RPL5 RPS16 CCT4 RPL38 RPL18 RPL7A NPAS4 CCT7 MLLT1 RPL8 RPL36 NUMBL RPL11 RPL35 RPS7 SENP5 EIF4G1 RTBDN EIF4G3 RNPS1 RPL29 ANKRD52 SNAP25 RPL13 RPL14 PPP2R2A LSM14A ZZZ3
Column: 41467_2018_6247_MOESM4_ESM.xlsx-S1_7_Flag_ChIP-seq_in_WT-Genebody
Caption: first investigated its role in ZZZ3 binding to chromatin. We performed ChIP-seq experiments in H**1**  Supplementary Data 1

Genes (26): RPL11 SCRT1 RPL35 NUMBL EIF4G3 RPL38 LSM14A PPP2R2A ANKRD52 RPS16 NR2F6 RPL5 SNRPB RTBDN RPL29 RPS7 RPL14 RPL36 NPAS4 EEF1A1 EIF4G1 CAPNS1 XKR7 CCT4 E2F3 CSNK1D
Column: 41467_2018_6247_MOESM4_ESM.xlsx-S1_7_Flag_ChIP-seq_in_WT-Nearest_TSS
Caption: first investigated its role in ZZZ3 binding to chromatin. We performed ChIP-seq experiments in H**1**  Supplementary Data 1

Genes (6): NPAS4 EP300 ZZZ3 CSNK1D RPL35 SENP5
Column: 41467_2018_6247_MOESM4_ESM.xlsx-S1_8_Flag_ChIP-seq_in_F821A-Genebody
Caption: first investigated its role in ZZZ3 binding to chromatin. We performed ChIP-seq experiments in H**1**  Supplementary Data 1

Genes (5): CSNK1D SCRT1 EEF1A1 NPAS4 RPL35
Column: 41467_2018_6247_MOESM4_ESM.xlsx-S1_8_Flag_ChIP-seq_in_F821A-Nearest_TSS
Caption: first investigated its role in ZZZ3 binding to chromatin. We performed ChIP-seq experiments in H**1**  Supplementary Data 1

Genes (374): MAN1A2 QRFPR ZNF564 GTF2H2C SYNPO2 TOR1AIP1 PRDM6 PITPNC1 SPTBN1 ERCC6L2 DENND2A ZSCAN22 GALNT13 ZNF165 TMA16 MAN2C1 WDR36 ZFHX4 INPP4B VCPIP1 GIPR RPL7 ECHDC1 PDXK SOX5 MPDU1 VTI1A DCHS2 RSPH3 ARAP1 ATXN7L2 ZNF341 ZFP62 TATDN3 PRDM10 ZNF596 MTG1 LTN1 SH3KBP1 NME1-NME2 EIF4G3 CYP2A6 KIAA1671 CLK3 SNRNP200 ADGRL2 TMEM242 UBA5 ZNF677 ACSF3 ZBTB20 SCAND1 RPL7A USPL1 FADS2 RACK1 KCNJ5 EIF4G1 ADPRHL1 SEC13 UBIAD1 CCNC APP NFIC NSFL1C MKRN1 CELF4 MTRF1 RAB18 AGO3 DLGAP4 TMX4 MRPS22 TMEM205 SREK1IP1 DIAPH1 KNSTRN PRKAA1 EME1 ERC1 ZNF710 NSD2 PROX1 MEIS2 PTPN21 NKIRAS2 FAM117B SELENOH ZNF570 MECOM CCT4 TNPO3 NBPF8 IGF2BP2 FRRS1L MPHOSPH10 MRPL44 DPP9 CCNL1 TIGD6 KDM4C C16orf46 CYP2A7 POLR1B ZNF490 TRERF1 TTC23L RPL41 THEM4 DTD1 HCN2 INTS12 MRPL48 RPL37 BRWD3 PUS10 GTF3C3 CHN2 ACOT9 ZNF391 BMS1 ERI1 RPL8 ANKRD40 GTF3C5 ADAMTSL2 HIPK2 CSNK1D PDCD2 SULT2B1 SLCO4A1 REPS1 PHF21A VPS51 UQCC6 PDE4D NUP54 PHB2 SMIM11 E2F3 AGK ZNF846 FAM227B DCP1A TSSC4 TIAM1 CDKN2A RPL13 PRORP PPP2R2A EEF2 SHARPIN CDK5RAP1 NCOA2 KCTD5 AQR DTWD1 PGAM5 MLLT1 INSR NUMBL TRDMT1 ITPKB RPS19 TRMU OSCAR ATG5 CYREN SPIDR RECK EFCAB7 METTL9 NREP RPS20 ZNF790 ABRAXAS1 PPP6C EXD3 DPYD CUL4A BANF1 NBPF20 AFG2B SNRPB CDC123 COQ3 CCDC97 TBC1D19 SLC27A5 RNPS1 PKD1L3 COLEC10 RPL29 TECPR1 PPID RUNX1 LRRC49 METTL15 MACF1 TRPM8 C21orf91 NRN1 INTS14 MKRN3 RPL27 RPL35 BORCS8 DPH7 IGHMBP2 COQ8A TBC1D13 STMN3 ALG3 LMAN2 CCAR2 FAIM EIF4E2 JRK MED18 HOXB3 KIAA0586 ZNF408 ZMPSTE24 RNF220 APEX1 CPPED1 VPS45 DZIP3 SF3B6 ORC6 HUS1 HDIP1 MRPL13 OPA1 RPL6 IQGAP2 POC1B-GALNT4 MRPL3 BAZ2A SLC25A53 BCAT2 HDAC8 C12orf76 UBE3C EIF2D RAP1GAP2 ELOA ANAPC5 UQCC1 GTPBP3 STX6 C3orf18 NGB STARD3 HIGD2A TSEN15 PLA2G7 GBA1 MRPL16 ZC3HC1 TMEM41A HDAC7 TMEM222 PDGFB DRAP1 ISY1 HOXB8 NMNAT1 ZNF462 DPAGT1 MRPS18C TXN2 RNF13 RNF6 SYNJ2BP-COX16 CNPY3 MRPL1 SDHAF3 TOX FBXW2 RFX3 FBXL15 SLC35A3 CLMP PUM1 THNSL2 CUBN AKIRIN2 TEDC1 DNAJC2 RAP2C RPL5 AGAP1 CAPNS1 POLR3B HIVEP2 SLC35H1 FBXO22 ALG10 COA6 STOML2 NUDCD3 BBS10 PRKG1 PSMF1 MEIG1 CEP57L1 RPL31 ARL6IP4 DDX1 COPS7B ST6GALNAC6 COQ4 DRG2 ZNF668 EIF3D NOL8 CACNA1A ERP44 NAA20 ABHD13 MINPP1 RAG2 ZNF384 ZP3 ZNF837 MRPL30 STARD10 C17orf75 YIPF3 TRIP4 MBTPS2 CPSF1 TMEM129 ADGRL1 EXD2 ZSCAN9 NDUFB3 ARHGEF3 DCAF10 ASAP1 NPLOC4 KCNMA1 NRXN2 TARS1 SENP5 ROCK2 CTDSP2 DNAJB12 CFAP69 ZNF410 CPNE8 MRPS28 BCAS3 EDC4 GBP3 CAPN2 RPS3 C10orf88 PDE1C C8orf33 NXN CYP2A13 SIRAL2 BLOC1S6 BCL6 NTM KIF27 SEC11A CPLX2 AURKAIP1 TIMM29 ITGAE RPS2
Column: 41467_2018_6247_MOESM4_ESM.xlsx-S1_10_ZZZ3_ChIP-seq_in_shNT-Genebody
Caption: first investigated its role in ZZZ3 binding to chromatin. We performed ChIP-seq experiments in H**1**  Supplementary Data 1

Genes (397): STMN3 ZBTB45 FOXI1 MRPL39 CHN2 ZC3HC1 FRA10AC1 CSTPP1 NGB ATL2 DPP9 GMEB2 GIPR HOXB13 CPSF1 CSTF2T RUNX1 POLR3B SLC39A3 HDAC8 PPP2R2A TSLIG3B AFG2B TRMU RPL27 UBA2 CCDC97 EVX2 MRPL16 LRRC58 PROX1 TXN2 RPL6 TTC4 CCDC125 DHX33 ZNF462 PSMF1 AKIRIN2 ALKBH3 FGF7 MRPL44 APBB2 GTF3C3 SEC13 ERI1 ZER1 FBXW8 PEMT ALG10B PGAM5 C16orf46 ANAPC5 LETM1 GET4 MTHFD2L NAA20 REXO4 SIRAL2 CDK5RAP1 KMT2A SEC11A CABLES2 SHOX2 GBP3 KLHL20 RAB18 ADPRHL1 KIF27 MED23 SOX5 PRDM6 YY1 SMIM11 ZMPSTE24 CNPY3 E2F3 BLOC1S6 MNAT1 USPL1 TEDC1 MKRN2 SEC22B INO80B TBC1D19 GRPEL2 NOP2 EIF2D ZNF341 NPAS3 CYREN TVP23B STARD3 KRR1 STX16 NEU3 C17orf75 STOML2 MCOLN1 UQCC1 CYP2A13 PHF21A KCTD5 PDCD2 BCL9 WDR24 ADGRL1 ZNF710 DLGAP4 RAD54L2 SF3A3 COPS7B AP5Z1 CLK3 VPS51 AGK ACOT9 EXD2 CTDSP2 FAIM IPO4 FBXL14 CCT4 ZNF461 PGK1 LTN1 EEFSEC PHKA2 OGFOD2 BCAT2 TMA16 AMOTL1 RTTN PSMD11 SNRNP200 ADGRA2 HUS1 TTC23L MDGA1 TARS2 TMX4 BCL11A KNSTRN MLEC TLR6 MPDU1 DMAP1 NAV3 ADGRL2 NCOA2 HNRNPA1L2 FEM1B LSG1 C8orf33 OTUD7B RFX3 BMS1 ABRAXAS1 ZNF391 MRPS31 BBS1 MKRN1 PXK NOL12 TACO1 TMEM128 DPAGT1 RPS19 SAR1B ZNF410 TSEN15 MTR MRPL1 PRSS27 CCAR2 NKAP WDR31 ST6GALNAC6 ANTKMT LRRC32 C10orf88 ALG10 PLPP6 NDUFC2-KCTD14 MED18 DIAPH1 FOXN3 CAPNS1 C21orf91 MRPL48 HDIP1 ZNF677 CFAP298 ZP3 ATG5 WDR74 NUP54 CYP2A7 IFTAP MEIG1 TOP3B C18orf21 CPPED1 AP1G1 ATXN7L2 RUVBL1 AGO3 SYNPO2 BRF2 NUDCD3 RPL31 SLC35A3 CYP2A6 TECPR1 DCP1A TUT1 NDUFS7 ELOA FBXO22 ATPAF1 EIF3D NUP153 ACBD6 MTOR SELENOH SDHAF3 KLHDC9 ZMYM3 RRP15 MAN2C1 FAM220A CELF4 NSD2 VPS45 PCYT1A ZNF579 ZNF827 ZNF165 TMEM101 TEFM SEMA3A SLC35H1 QRFPR ZNF768 TSSC4 PPID CACNG8 EMC4 BAZ2A COX16 DUS1L BRWD3 NDUFAF1 FAM168A CPLX2 CCNC ATR DNAJC25-GNG10 AURKAIP1 FAM241A DCAF10 MRPL58 NR1H2 PLEKHM3 MRPL3 CDC16 CHCHD2 LMAN2 VPS13B GALNT13 SCAND1 PYURF MCAT EIF2B5 ZFP62 DNAJB12 RPS7 RBBP5 EEF1A1 IPPK TARS1 ZNF770 EIF3F ZSCAN22 PDE1C SLC25A53 YJU2 STMP1 UTP3 KCNJ5 CCDC57 ZNF384 WDR36 LAS1L GOLGA3 AP3S2 INTS5 POLR1B NRN1 ZNF564 TMEM242 KLK10 ECHDC1 DDX55 DPY19L4 SMG8 DPH7 STX6 GBA1 MTIF2 ACSF3 NSFL1C MTERF4 ZNF837 COMMD2 SNRPB EDC4 TOR1AIP1 DRG2 RPL35 RBM28 PUM1 RPL5 BCL6 DDX1 PDGFB ZNF302 TNRC18 MTMR9 COQ3 HOXC8 KIF22 ZSCAN9 CACNG2 OPA1 GTF3C5 MTRF1 RFX7 ARAP1 TMEM41A SLC12A5 IFT56 RAI1 GOLM2 TUBGCP3 MECOM PLA2G7 MRPS22 ZNF205 MEIS2 CXXC4 MYBL1 CSNK1D SLITRK3 THEM4 UBIAD1 ANKRD40 SNX16 ARL6IP4 RPL29 CCNL1 UQCC6 BBS10 AQR DSTYK B4GALT7 LMOD1 MTG1 MEIS3 AAR2 MKRN3 EIF4G3 SLC39A13 FZD1 VPS25 SLC33A1 NREP EIF4G1 ZNF790 FOXS1 GH1 HASPIN SNRNP27 ANXA2 RNF6 TBC1D13 NXN TRDMT1 BANP MBTPS2 MAN1A2 DTD1 ZNF846 SLC44A1 RSPH3 RESF1 ISY1
Column: 41467_2018_6247_MOESM4_ESM.xlsx-S1_10_ZZZ3_ChIP-seq_in_shNT-Nearest_TSS
Caption: first investigated its role in ZZZ3 binding to chromatin. We performed ChIP-seq experiments in H**1**  Supplementary Data 1

Genes (233): MEIS2 ANAPC5 TMA16 PIH1D2 RSPH3 SPTBN1 TOR1AIP1 MRPL13 SEC13 ZNF462 EDC4 TARS1 TSEN15 NGB DRG2 CDC123 ZNF408 BMS1 MECOM TRDMT1 COPS7B BANF1 SHARPIN PGAM5 PTPN21 TXN2 AQR TATDN3 PUS10 HCN2 ATG5 RAP1GAP2 YEATS2 RAP2C CPNE8 NBPF20 SOX5 CFAP298 ADAP1 IGHMBP2 MRPL1 PDE1C ASAP1 RUNX1 ZNF570 ACOT9 LRRC49 GBA1 EIF2D FBXL15 FBXW8 EFCAB7 ZNF790 TEDC1 CYREN ADAMTSL2 AGO3 AKAP8L ALG3 APP C10orf88 PEMT TBC1D19 MBTPS2 ZNF391 PSMF1 TUT1 HIGD2A POLR3B DLGAP4 NAA20 HOXB3 RYR1 HDAC8 INTS14 TRMU SYNPO NOL8 COQ3 CCDC97 NRXN2 MRPL30 ZNF668 NXN NTM SYNJ2BP-COX16 NUP54 NCOA2 TMEM41A VTI1A LTN1 ST6GALNAC6 GIPR CDKN2A PHF21A KIAA0586 HDIP1 AFG2B TNPO3 FAIM DENND1A SLC27A5 CAPNS1 EXD3 NSD2 SDHAF3 SEC11A POC1B-GALNT4 STOML2 MTIF2 MRPL44 ZNF710 LMAN2 CPSF1 MRPS18C WDR36 PDCD2 DRAP1 CCNC PDGFB SLC25A53 DCAF10 ZFP62 NMNAT1 AGK SELENOH MKRN3 COQ4 CEP57L1 USPL1 GTF3C3 NUDCD3 MEIG1 VPS45 ZSCAN9 UBA5 SIRAL2 ADPRHL1 ZNF837 C3orf18 PHB2 MLLT1 ZNF341 WARS1 ZNF846 CYP2A6 GBP3 DPAGT1 MAD2L2 DCHS2 EIF4E2 NDUFB3 TMEM242 MRPS22 SNRPB TBC1D13 C3orf38 OPA1 CPLX2 TOR1B ISY1 ZNF165 RAG2 SLC35A3 TMEM129 NRN1 GTPBP3 EXD2 ATPAF1 STX6 C12orf76 SENP5 CPPED1 MAN2C1 NSFL1C NBPF8 MED18 TNPO1 JRK ORC6 SWAP70 HNRNPA1L2 BAZ2A C8orf33 MRPL48 INSR THEM4 BMPR2 UBIAD1 SREK1IP1 ZNF490 ZNF596 SCAND1 CUL4A DPYD CHN2 CTDSP2 PRKG1 MRPL16 BLOC1S6 SH3KBP1 FBXO22 METTL9 RAB18 RNF6 ZC3HC1 ATXN7L2 NUMBL ACSF3 DPP9 CACNA1A ARHGEF3 METTL15 KBTBD4 TMX4 MTRF1 DDX1 MPHOSPH10 COA6 ERC1 RFX3 DCDC1 TSSC4 TTC23L REPS1 ARL6IP4 ZMPSTE24 GTF3C5 AURKAIP1 PLA2G7 ZSCAN22 SF3B6 ALG10
Column: 41467_2018_6247_MOESM4_ESM.xlsx-S1_11_ZZZ3_ChIP-seq_in_shZZZ3-Genebody
Caption: first investigated its role in ZZZ3 binding to chromatin. We performed ChIP-seq experiments in H**1**  Supplementary Data 1

Genes (294): GOLGA3 PRDM6 ALG10B CHN2 CPLX2 TOP3B GMEB2 FZD1 SLC39A3 ZSCAN22 SNX16 MTRF1 CCNC KRR1 MECOM COX16 RAB18 ZNF462 LSG1 MRPL44 RBM28 SDHAF3 TNPO1 CYP2A6 ARL6IP4 GIPR MED18 PGK1 DDX55 TVP23B ZNF770 ATPAF1 MRPS31 MCOLN1 SCAND1 RAD54L2 TMEM101 ALKBH3 CSTF2T BRWD3 AQR ZFHX3 OPA1 MAN2C1 MTOR RUVBL1 CCAR2 MEIS2 EEFSEC ANAPC5 NDUFS7 CSTPP1 SLC25A53 MRPL3 DDX1 PRSS27 TLR6 ZNF302 NDUFC2-KCTD14 ALG10 SEC22B FAIM GRPEL2 RFX3 CABLES2 NKAP C18orf21 EXD2 HDAC8 RESF1 ISY1 COPS7B PDGFB NR1H2 FBXO22 UBIAD1 TRMU ZNF846 AGO3 REXO4 ACSF3 BMS1 USPL1 FEM1B AP3S2 SOX5 NXN SNRNP27 NUP54 TMEM41A SELENOH DUS1L EIF2D BRF2 KLHL20 COQ3 DPP9 VPS25 IPO4 CCDC97 TMX4 MED23 STOML2 MTERF4 LTN1 SNRPB MEIG1 DPY19L4 EDC4 CCDC57 NUDCD3 TUBGCP3 DSTYK CHCHD2 C17orf75 MRPL39 MKRN3 AGK RPS7 TUT1 GBP3 DPAGT1 TEFM HDIP1 SAR1B PHKA2 SIRAL2 DNAJC25-GNG10 POLR3B ZNF461 MRPS22 AURKAIP1 BLOC1S6 MTR TACO1 TXN2 PEMT STX16 THEM4 TNRC18 NOL12 DCAF10 LMAN2 SEC13 AP5Z1 COMMD2 PGAM5 STX6 PXK PLEKHM3 RSPH3 KCTD5 IPPK IFTAP HOXC8 GTF3C3 RBBP5 SF3A3 PYURF MLEC YJU2 PHF21A EMC4 TRDMT1 AP1G1 PCYT1A MKRN2 B4GALT7 FOXS1 ZNF205 NDUFAF1 NSD2 UTP3 WDR36 GTF3C5 TBC1D19 TBC1D13 CDK5RAP1 MNAT1 KMT2A MRPL48 SMG8 DRG2 ZNF341 MRPL58 TARS2 VPS45 RPL29 FBXW8 OTUD7B RNF6 ZNF391 NEU3 MAD2L2 DHX33 SLC39A13 NSFL1C ZNF837 IFT56 SHOX2 TSSC4 FOXN3 SLC33A1 MFSD12 ZMPSTE24 GOLM2 ZSCAN9 ZFP62 TTC4 NDUFA12 TOR1B GBA1 CD2BP2 MBTPS2 C10orf88 ZNF579 LAS1L WDR24 RUNX1 INO80B RRP15 TOR1AIP1 MCAT PPP1R9B AFG2B ANTKMT TTC23L C8orf33 ANXA2 NPAS3 ATG5 CAPNS1 PLA2G7 DMAP1 SLC35A3 MRPL1 CFAP298 SLC12A5 UQCC6 ZNF710 TMA16 ATXN7L2 NAA20 CYREN FRA10AC1 MTIF2 TSLIG3B MTHFD2L TSEN15 ZNF827 ZER1 DCP1A GET4 ANKRD40 PDCD2 PSMF1 KLHDC9 ADPRHL1 MTMR9 TEDC1 ZMYM3 WDR31 BBS1 HNRNPA1L2 RTTN KIF22 TMEM242 CTDSP2 NRN1 RSPO2 TARS1 VPS51 CPSF1 PDE1C INTS5 BANP ZC3HC1 ZNF165 ST6GALNAC6 SLC44A1 MDGA1 CPPED1 VPS13B SEC11A EIF3F BAZ2A MRPL16 ACOT9 AAR2 SEMA3A NGB TMEM128 ZNF790 ZBTB45
Column: 41467_2018_6247_MOESM4_ESM.xlsx-S1_11_ZZZ3_ChIP-seq_in_shZZZ3-Nearest_TSS
Caption: first investigated its role in ZZZ3 binding to chromatin. We performed ChIP-seq experiments in H**1**  Supplementary Data 1

Genes (266): TMEM205 NFIC KCNMA1 EDC4 RAP1GAP2 ADPRHL1 SNRPB NCOA2 GTF3C3 INPP4B RPL13 COPS7B AQR NBPF20 TNPO3 CCNC STOML2 PSMF1 C8orf33 PRDM6 ZNF596 TMEM129 GTF3C5 ABHD13 SF3B6 NUDCD3 GBA1 MEIG1 DDX1 SCAND1 TOX MRPL44 GTPBP3 BRWD3 ZNF790 STX6 EFCAB7 MECOM RAG2 KIAA0586 METTL9 NDUFB3 ADAMTSL2 RFX3 SF3A3 ARHGEF3 MEIS2 NTM TUT1 IGHMBP2 NKIRAS2 NMNAT1 ZNF490 GBP3 MRPS18C RPS15 CSNK1D ZNF462 RPL29 ZSCAN22 MKRN3 RNPS1 SELENOH NME1-NME2 CDK5RAP1 AFG2B NOL12 FAM117B RPL8 GEMIN7 INTS14 TIMM29 STAG1 CDC123 EXD2 HDAC8 PTPN21 ZNF410 DCHS2 ZNF668 PDXK VTI1A C18orf21 DNAJC2 C17orf75 SDHAF3 ZC3HC1 MRPL30 PUS10 SYNPO2 COA6 PHB2 MRPL1 NOL8 AGO3 TSEN15 WDR36 ANAPC5 UBIAD1 TRDMT1 RPL7A CYREN ZSCAN9 ZNF391 USPL1 RPL35 PHF21A AGK RPS3 HIGD2A BAZ2A NPLOC4 TOP3B TATDN3 SOX5 ERCC6L2 NXT2 APP FBXO22 COQ4 TSSC4 ECHDC1 SREK1IP1 HCN2 CAPNS1 DPP9 CYP2A6 ARL6IP4 DRAP1 CPSF1 RPL7 MPHOSPH10 ZMPSTE24 RPS19 CPPED1 PDCD2 ACOT9 METTL15 CEP57L1 ZNF408 NXN DCAF10 BLOC1S6 EXD3 NDUFS3 GALNT13 ZFP62 TWIST2 TUT7 CLK3 NAA20 HNRNPA1L2 ZNF710 BMPR2 ZNF165 E2F3 MED23 AAR2 PRKG1 CUL4A SLC27A5 MTG1 PDGFB RAB18 BMS1 COQ3 CCDC97 PLEKHM3 BANF1 DLST DTWD1 DPYD C10orf88 NSFL1C POLR3B SHARPIN ACSF3 CACNA1A KDM4C TBC1D13 ADAP1 C12orf76 ZNF384 RAP2C MRPL3 EEF2 KMT2B TMA16 MRPL48 MBTPS2 LTN1 TEFM SEC11A HDAC7 SYNJ2BP-COX16 CHN2 CLK4 TMEM41A CCT7 CLIC5 ZNF341 TRMU ALG10 ATG5 HOXB3 TOR1AIP1 C3orf18 NSD2 THEM4 ALG3 DPH7 REPS1 FBXL15 DLGAP4 JRK LMAN2 DRG2 SLC35A3 TTC23L TARS1 HDIP1 BORCS8 RNF6 DCDC1 MAN2C1 HUS1 CTDSP2 EIF2D ANKRD40 SIRAL2 ZNF837 ITGAE TMEM222 MTRF1 DIPK2A EIF4G1 TEDC1 ZNF623 TMEM242 OPA1 ATXN7L2 NRXN2 ROCK2 TMX4 SMIM11 EIF4E2 RSPH3 CPNE8 AURKAIP1 ZNF570 TBC1D19 MRPS22 DPAGT1 UBE3C UBA5 MRPL16 NBPF8 PLA2G7 NUP54 SEC13 MRPL13 NUMBL SLC25A53 MLLT1 GIPR FAIM
Column: 41467_2018_6247_MOESM4_ESM.xlsx-S1_12_ZZZ3_ChIP-seq_in_KD_WT-Genebody
Caption: first investigated its role in ZZZ3 binding to chromatin. We performed ChIP-seq experiments in H**1**  Supplementary Data 1

Paper: PMC6138639 (part 4 of 5)
